Source: Rummagene, which extracts columns of genes from supplementary tables. Genes are given as human symbols even where the study used another organism, and not in the table's order.

Genes (8): CCR7, CD4, CD69, CD8A, CXCR3, FAS, LAMP1, TNFRSF9
Column: 12879_2025_10844_MOESM1_ESM.docx-5-Marker

Paper: PMC11974014
